Paper: PMC11727355
Source: Rummagene, which extracts columns of genes from supplementary tables. Genes are given as human symbols even where the study used another organism, and not in the table's order.

Column: biomedicines-12-02896.nxml-Table_1-TF
Genes (5): STAT1, ETS1, ERG, E2F6, E2F4
